Paper: PMC7510109 (part 1 of 2)
Gene lists read by software from the paper's tables and supplementary files (Rummagene). Names were converted to human gene symbols, whatever the organism studied; row order is not kept.

Column: 12864_2020_6888_MOESM1_ESM.xls-Table_S2-Unnamed_1
Caption: GO terms exactly represent the functional phenotype of each cell type (Fig. 2a, Table S**1**)  Additional file 1: Table S0. Datasets and their application in this study. Table S1. Gene Ontology (Biological Processes (BP)) annotation for the marker genes identified by LinDeconSeq. Table S2. Gold-standard marker genes. Table S3. Signature matrix of 13 cell types revealed by LinDeconSeq in AML and Healthy samples. Table S4. The estimated cellular fractions by LinDeconSeq for 179 TCGA-AML samples. Table S5. The estimated cellular fractions for the 100 transcriptomic data of the healthy samples in GSE134080 using LinDeconSeq. Table S6. Comparison of the actual and predicted classification for 2138 independent test samples based on the SVM, Random Forest and Logistic Regression. Table S7. Two subgroups derived from TCGA-AML samples using PAM clustering method. Table S8. Differentially expressed genes (DEGs) revealed by DESeq2 between SubgroupA and SubgroupB. Table S9. Gene Ontology analysis for the DEGs with tool DAVID. Table S10. The estimated cellular fractions for the 187 TARGET-AML samples with LinDeconSeq. Table S11. The feature genes selected from the DEGs for training random forest classifier. Table S12. The subgroups predicted by the trained random forest classifier for TARGET-AML samples
Genes (70): LRP1, CD163, CCR8, CCR3, KIR3DL1, CR2, C5AR1, LTBR, MME, CSF1R, CXCR2, ITGAX, CCR4, CD22, HAVCR2, KIR2DL1, FUT4, PTPRC, CD8A, SELL, CD244, IL6R, PDCD1, PTGDR2, TNFRSF13B, CCR5, FCGR2A, CD28, TNFSF4, CD93, MSR1, ICOS, CXCR5, CD79B, CCR7, CEACAM8, KLRB1, ADAM10, ANPEP, CCR6, CSF3R, TLR2, HAVCR1, CD40, PVR, FCER2, CXCR1, JAML, CD84, PAX5, FCGR3A, MS4A1, CXCR3, CD40LG, FCGR1A, CD4, CD33, CD79A, GZMB, NCAM1, IFNGR1, PRF1, GNLY, IL18R1, SLAMF1, KLRD1, KLRK1, CD14, ITGAM, CCR10

Column: 12864_2020_6888_MOESM1_ESM.xls-Table_S2-Unnamed_3
Genes (2341): RAB30, SLCO6A1, TFCP2L1, APOBEC4, BHMT2, ODAM, C3orf22, LPAR3, ADCY10, CTCFL, CARF, CRYZ, HNF1B, TSC22D2, FIBIN, ZMYND10, DLK2, EPHX2, CUBN, KIF15, C6, ANKRD45, ELAVL3, MRPL1, BLK, MS4A3, TAGAP, HEPACAM, JAK2, SLC22A7, FOSL1, TUBB2B, SLC13A1, SPSB4, CCNA1, SEMG1, LIME1, DES, KIRREL2, MFNG, PDYN, SLC5A12, PSCA, OVOL1, POU3F3, VSTM2A, TTLL6, SLN, GPR83, CD74, AGER, CD53, FMO1, SLC16A7, C1orf87, S100A3, TDO2, CIBAR1, ANGPTL3, RFTN2, STK31, KRT1, PLD4, TTYH1, BIK, WASF2, HTR3A, MEX3B, TMEM220, KIF2B, NR0B1, FGG, ASGR1, USP2, SLC2A2, HIGD1A, ACMSD, PAX2, SLC39A2, SLC36A2, MORN3, ITGB2, FCRL3, APOBEC3F, USP6, PTPRZ1, SMC1B, TPP2, ACTN2, NUTM1, TMC6, TMEM116, C1orf54, CNTD1, BIVM, FCRLA, MND1, RUNX3, NPL, HBB, EEF1AKMT1, ITGA2B, ENPP3, CYP4F2, DPP4, MYF6, TMEM59L, HMGN5, SETD9, OTP, RNF186, CRLF1, GALT, SLA, PSEN2, RPL10L, GREM1, KRT10, RFX4, MYBPC1, FCMR, DPY19L2, CDK15, PZP, XKR7, KCNK12, CLGN, RNF31, ARHGAP6, OR51E1, PLEK, SEC16B, MYO9B, INSM1, SPIB, ACY3, ACE2, CHRM1, CYP2J2, GRK5, SVBP, KPNA5, BRINP2, PAPLN, SPATA18, CD19, RFC4, REN, LRRC3B, BKGD, BICRA, EGF, FGR, PLA2G4F, ANXA6, CHD5, NKX2-5, CLDN16, RBM24, FAM111B, SNCA, SLC13A5, RASSF2, AGBL2, DNAI7, MORN5, IRGC, PLN, ADAM18, NPHP1, GORAB, AR, SELL, BCL2L12, BCAN, CFAP70, RCSD1, IFIT5, ORM2, APOM, TCL1A, ABCC1, GDF10, STAP1, DUSP15, ADH7, MYORG, CYP2C18, SNRNP48, PSD2, WFDC8, SNTG1, CCDC28B, GEN1, NDUFC1, SHISA2, PIERCE1, DNAI2, CDKN1C, CHRNA10, A2M, FBXW10B, KRTDAP, KCNJ1, BANK1, GPAT3, MTARC2, GABRA5, EEF1A1, ZFAND4, MTTP, IGSF1, HOXD10, F13B, SFRP1, COL25A1, PMP2, FOXG1, ZC3H11D, TERT, CBLN2, SH3GL3, ZNF517, TM4SF18, HAO1, GALNT9, RGS1, COMMD6, BRI3, ZC2HC1C, CD36, VASH2, GAGE2A, SLC6A16, TWIST2, SNAP25, MYBPC3, POU2F1, PIPOX, LSM6, FRMPD1, GSX2, KCNV1, PLCZ1, C3, ACP3, BNC1, KIF18A, DNAH7, KCNK5, TTLL2, DENND3, CLVS2, CD83, TXNDC2, LCK, AGXT, SLC16A12, PLGLB2, PRR30, OIT3, SMTNL2, RASGRP4, CPED1, FNBP1, TNFRSF1B, SEL1L3, UMOD, KCNN3, GYPB, CASQ2, TUBB4A, CSF1R, PPP1R17, SEMA3F, ZFPM1, SRP9, H4C8, NXF2, CADM3, SWT1, CYBB, KCTD15, GAS1, IZUMO2, ITIH1, UPB1, RIT2, PCSK4, RBP5, SLC22A1, SULT4A1, ARL9, SLC51A, TNFSF8, TPM1, PSMA4, COPZ2, ZNRF4, FZD2, IL23R, LAMB4, IL24, ZNF564, KNG1, PTGDR, SLC12A3, SH2D3C, SPMIP8, APOC4, SLC38A4, HSPB9, RIDA, ARL6, HLA-DRB1, RPL38, DPYSL5, TSSK2, MS4A14, XPNPEP2, FAM181B, IRF8, GLT8D2, SLC17A3, ALDOB, TMCO5A, BLM, IGSF22, VRK1, ASB4, BAAT, JPH2, MOG, PTK2B, MYO1F, CFAP43, LRRK1, CLCNKB, OXR1, ADAM32, GAP43, LYL1, DDI1, SERPIND1, TPH1, PFDN2, MFAP5, ADGRB3, CASP5, CTSG, RMI2, DAZ4, SLC13A3, HCRTR1, HSPA12B, CFAP20DC, LRRC15, GABBR2, CMBL, H4C3, CENPF, LGALS3BP, ITIH2, ZNF575, ARHGAP28, RUNX1T1, IRX6, HOXD8, MAP7D2, SPATA12, LAT2, SLC5A8, SASH3, ATP6V0A4, HLA-E, ARB2A, PSMA8, SDHD, CMPK2, GIPC2, IQGAP3, SLC2A9, PTX3, ZNF365, CPA5, RHOXF2, PRAC1, SPZ1, VTN, FAM151B, ZNF35, CFB, AKR1C1, CALB1, SLC25A48, LIMS1, SH2B2, COQ8B, GPR17, SLAMF6, TMPRSS5, PSD4, DEUP1, PCDHB8, GABRD, ADPRH, TRPM6, SMCP, TEX101, HOXC13, FTCD, CENPK, COIL, GALM, ATP5F1C, CFHR2, PDCD10, BIRC3, HSD17B6, DNAI1, AQP9, PVALB, TBC1D1, GLDC, SPATA9, NEK10, FYB1, GARIN1A, TUB, ZNF57, SYN1, HHAT, P2RY8, CD5L, MMP9, NEU4, NID2, AFP, SNX20, FNDC8, GGT6, BCAS2, ADH1B, NOX4, ANGPT1, NUF2, BLNK, LSP1, SLC4A9, ABCC6, ARHGDIB, CHCT1, NFATC1, CLEC2D, HACD4, CD40, RAG1, NAT8, RIMKLA, SLC8A1, IGF1, GSPT2, FLACC1, TTC7A, C1D, ITGAM, EMILIN2, SLC9A7, SPINK5, PAQR6, CNDP1, CD38, ACTG2, CD164L2, DBT, DMAC2, ATP6V1G3, C11orf58, FREM2, RSPO3, GYS2, SMYD1, EIF3K, CPS1, GABRA6, IMMP2L, ROPN1B, DNMT1, GYPA, MYBBP1A, UGT2B10, MCUB, LYRM7, SYCP1, ABI3BP, ACSM2A, PFN4, CXCL13, CLRN3, FGF18, KCND1, CYP3A4, UBE2V2, HEMGN, PSMB9, SLC9C2, KLHDC7A, BCAT1, ADGRG2, WAS, PABIR3, EIF3E, SMAD7, LRR1, ZNF318, RFTN1, TRAPPC6B, CLDN23, TMEM156, ETNK2, UGT1A5, NUP35, NR5A2, LDB3, SLC14A1, LY9, SLC6A19, ROPN1, NEDD4, DHDDS, BRCA2, TSACC, KLK3, STEAP1, TLN1, MME, MIA, INPP5B, AFM, SERPINA1, ZNF165, KDM5D, KCNN1, SLC2A5, S1PR5, SLITRK3, MAD2L1, SEPTIN6, ZCWPW1, LRG1, MARCHF1, SPRR4, FHL1, CD34, KASH5, MYCBPAP, CYP4V2, MOBP, ASIC4, PKD2L2, SCRG1, TUBA3C, CLNK, MEIS3, PRDM15, LRRC70, HOXC4, ZNF766, CLDN2, SERPINA6, FAM78A, CFAP299, ABCA9, PAGE4, TCF3, MYZAP, FCRL5, LMAN1L, SLC2A3, NKAIN2, ZAP70, TNKS2, TNP1, CRACR2A, UBA7, TMIGD3, CENPM, FKBP6, PARVB, ITGAX, DOCK8, TSPAN9, NFE2L2, FAM81B, CXCR5, SNTG2, SPESP1, MEGF10, DEFB1, FOXA1, NXPH1, FMO5, NIFK, OR4N4, TSPYL6, SLFNL1, AMDHD1, CR1, SNX16, GPSM3, HSDL2, S100A4, TAFA5, MAF, SERPINC1, SLC25A31, RHBDD1, SPATA31G1, C22orf23, ABHD1, VCY1B, C11orf71, TSNAXIP1, PPP2R2C, SPATA16, CYP3A43, ARHGAP30, AIF1L, SUN3, PEX2, DAZL, TESMIN, DRC2, MLF1, ZNF81, TXLNB, SLC17A9, CCDC136, DAW1, SCGB3A2, ARHGAP45, COX6C, SPTB, PTGER2, HPD, KCNJ4, MYB, ZNF683, UGT2B7, STUM, ECRG4, TCP10L, CFH, VNN1, RBM34, ABCC4, ADH1C, DNAAF4, NRGN, DBH, POPDC2, LRWD1, EMID1, NMRK2, GPR135, GZF1, ST8SIA2, SP140, GLYATL1, RAD9B, FLRT3, DIRAS3, CD72, ITIH4, ERICH3, MYH3, MAN2B1, IQCN, TFF3, DMRTB1, FGD6, KRT26, CYP2D6, TSC22D1, HBM, ATG4C, CABYR, KCNF1, SLCO4C1, PAH, TLR6, WNT5B, AKR1C4, DRC1, TBX1, CPNE4, ARSL, FGB, HLA-F, ZNF385A, TBX5, SLC34A1, MPHOSPH10, STMN2, GK2, CDK17, IMMP1L, CAPN11, CCL18, CFAP300, TCP11, FARSB, CFC1, LRRN4, HBA1, SENP8, MMADHC, LYLDT1, SUZ12, HBG1, KCNA4, ALB, SCTR, XCL2, TREML2, KCNJ16, TMEM135, ACRBP, SLC2A14, AADAC, TRIM59, VNN2, SAA2, SAA1, IFITM1, TMEM131L, MS4A8, PAX8, COLEC10, TMEFF2, FOLH1, ZNF552, GNMT, SLC22A3, CCN2, UPK3A, NDUFB3, FSCN3, CARD8, SYN2, ITGA8, DUSP9, NAPSA, DDR2, CIMIP4, TSBP1, MOV10L1, ISLR2, CARD10, MDP1, EPPIN, GZMA, H1-7, SERPINB4, HOXD1, PPIL6, KLK13, SCN2B, VIL1, PROCA1, C4orf17, SLC9B1, SH2D1A, IL21R, PAX5, SPMIP4, CHST13, SRARP, MMRN1, CTH, SYNPR, DZIP1, RHCE, SCGB3A1, KIF9, PLG, ITGB1BP2, NAT2, GPC2, ALDH5A1, TECRL, SSH3, REL, DHRS2, PAPOLB, MSANTD2, KRT73, SGK2, TMC8, NDUFB4, GRK4, KRT25, HAVCR1, UGT2A3, AGXT2, TRIM36, MGAM, CAT, KLHL6, ZBBX, COL21A1, C4orf33, RDH16, FCER1A, PTGER3, C10orf62, INMT, OSCP1, ZSCAN16, COL8A1, GALNTL5, CD177, WNT6, RASGRP2, UBE2U, CDH6, ACRV1, PDGFD, EHHADH, SPATC1, LRRC19, IGSF11, GPR37L1, GRIN2A, GARIN4, ARMC12, ELSPBP1, HSFY1, CCL4, UGT1A4, EIF4E, F12, AIF1, PTGER1, HNF4G, SLCO1C1, GLRA3, DNAAF3, TTC23L, GAA, MCF2, SLITRK1, CNTNAP4, SIT1, LYN, CLEC2B, NCOA7, OLIG2, GAPDHS, CCDC54, GNG7, MBLAC2, CXCL2, COL12A1, PPP1R16B, C18orf54, LBP, RASSF6, CRISP2, KRT74, HOXA3, GPM6A, LRRC36, STAT3, HRG, GSTA2, ADGRB1, FAM209A, TSSK4, WNT9A, CST9L, SGCD, NKAIN4, SHCBP1L, FGA, SFTPD, CENPU, ARHGAP15, ZNF585A, RRP1B, MS4A1, HDAC9, ARSF, HLA-DPB1, POC5, MRO, EMX2, CCDC87, UROC1, KLK2, MAG, ATCAY, CHMP4A, PCK1, NKAPL, CCDC62, SAMD1, CALR3, TIMM8A, ENTPD5, KCNS2, FABP4, TMEM126A, ZCCHC3, HABP2, KEL, DPEP3, HELLS, GPR26, LILRB1, FN1, APCS, ATAT1, TNR, AS3MT, HCN3, GAB3, OPALIN, CD48, DPT, EBF1, HPN, HOXD9, FUT4, HORMAD1, ZNF286A, SCP2, PNMA5, NOP10, SLC28A1, TTC8, ANXA3, RNF138, HLA-DRB3, NPM1, ADRA1A, RASA1, CEP76, CETN3, CC2D2B, CEBPD, CTNND2, G6PC1, EPB41L2, HLA-DOA, CES1, PPM1E, TKTL2, HOXB13, GRIA1, MCHR2, HVCN1, RBKS, SLC1A1, SLC13A2, CCDC63, SPAG17, DOCK9, SPANXA2, FCHO1, CYP3A7, NANP, ADCYAP1R1, PI16, MOB3A, DNAJB13, ALOX5, GH1, PSENEN, SLC23A1, TEX55, ROBO4, KLHL32, COL20A1, SGCG, TMEM207, RNASE11, DNHD1, TTC27, SCML4, LDHC, CSTA, GARIN1B, TPTE, ZNG1A, CCDC42, PYHIN1, ENTPD4, NIBAN3, CCL21, CAPZA3, MYO18B, DENND1C, BACH2, BUB1, CCDC124, FETUB, OLIG1, FAM162A, XIRP2, IKBKE, DRD2, TMA7, DDX4, ELF5, RAB26, AREG, FRAT2, LYPD4, PIK3CG, LDHAL6B, HNMT, A1BG, PRKD2, FOLR3, GRM2, YBEY, TRIM69, ADAMTS7, TGFBI, SLC24A2, KBTBD8, SPDYA, FCRL1, APOB, NKX6-2, OMD, TUBA3E, L3HYPDH, NLGN3, ZWILCH, F2, FEZF2, C1QTNF9B, ADAMTS5, PKIA, PDZK1IP1, METTL21C, DBF4, SCUBE2, NUP155, AKAP4, ARMC3, CHODL, NR1I2, TMPRSS6, PPARGC1A, FZD3, PREX1, SLC30A4, TEX14, SGO1, TRIM10, EBLN2, GPT, ZNG1B, KLHL28, RBMXL2, PAEP, PLVAP, A1CF, GFAP, ENPEP, KCNT2, EIF1AY, FAM131B, NKX3-1, DAPP1, LMO1, DAO, GCSH, MFAP3L, ADAMTS18, NPPA, RUNDC3A, RAD51AP1, TLR10, KIF12, NECAB2, YBX2, SLAMF1, PDZD4, NDUFA7, KLF15, GTSF1L, TEX35, GPC4, GGA2, SAA4, SAXO6, RGN, CD5, HTRA3, DRAXIN, NEK11, BHMT, NR5A1, TBX15, POPDC1, MYCL, INHBC, SLC6A11, MYOZ2, SSB, HSPB7, SPX, AMN, ATP6V0D2, GDPD2, PLPPR4, IL34, AKAP3, LEAP2, HUNK, ZNF709, NSD2, HCLS1, CABS1, PTGER4, MYOM2, DUOXA1, SAXO4, NGB, SGO2, ATP8B3, CHRNA4, TOB1, ATP6V0A2, LGALS7, S1PR4, GGN, TRPM8, AIM2, EIF2AK3, GPR183, FSTL1, SPMIP5, RASGEF1B, SLC5A11, RASGRP1, APOBEC3G, IKZF1, LGALS7B, PTPN6, TPPP2, SBF1, INPP5D, PGK2, CPNE5, ASIC3, LAPTM5, ABCC2, SORCS3, ENPP6, CYP46A1, KIF27, CPNE6, RUBCNL, CD37, PAG1, SFTPB, C8G, GTSF1, TEKT5, ADGRE2, MT1G, SACK1A, ZPBP, NLRP11, KCTD9, DIAPH3, CD300LG, BCL11A, SRD5A2, EPB42, INSL3, CNTRL, C4A, ASCL1, CCDC191, VXN, TINAG, ASPM, TLR9, ANAPC2, POTEG, SPATA4, TYSND1, RNFT1, MAP4K1, NCKAP1L, CCDC74B, PBLD, HMGCS2, TADA1, CISD1, C8A, IRX5, LAMP3, HLA-DRB4, PARPBP, CXCL8, ADAMTS14, CFHR3, ACSBG2, PHOX2A, NMB, CLK4, AMBP, GBA3, LGR6, FRG1, SLC30A2, MT1H, APLNR, NWD1, GRM3, GEMIN2, MYH6, KLK4, OPCML, SCGB1A1, AKR1D1, GSTA1, WDR62, NUDT11, DCP2, RFXAP, FCAMR, PNPLA7, DUSP18, KDM8, NRG3, FCER2, CASR, PTPRB, ETFRF1, SIRPB1, E2F5, ASB16, PLAAT1, DPPA4, SIX1, ACSL6, CAD, CYP24A1, STK32B, OAF, ERMN, SPA17, F11, ELAVL2, TGM4, PRKCE, PDE9A, POU4F1, DIPK2B, THEMIS2, ITM2A, EFCAB6, DCC, ATP8A2, TSSK1B, TREH, TFR2, NCF1, PTPRC, TRH, PASK, TPMT, MARCHF10, CARD11, C1orf116, TAF7L, VEPH1, CACNA2D4, GCSAM, TRAF3IP3, CPB2, CYP4F8, PPP1R3C, PALB2, SLC47A2, PEX11A, MB, XKRX, SPACA4, CKMT2, WIPF1, FOLR2, HOXB8, RPS9, HASPIN, DEDD2, CCDC178, C4B, POSTN, MCHR1, SLC35G1, CCL19, HCFC2, KLHL41, RGS18, HTR2C, FAIM2, ART3, SULT2B1, DOK3, IRF5, NUDT10, CYB5A, STX1B, ROPN1L, RHD, DDX25, RPS29, TDRD10, RDH11, C20orf141, CNGA1, S100A9, PCDH8, SERPINB5, ITGB7, SPANXA1, LPXN, FCRL2, HAL, MTM1, SLC7A13, DNAJB4, RGS6, PANK1, ACADSB, APOH, SHE, SCML2, ADH1A, STK33, MS4A5, AXDND1, HGD, ANKRD18A, IL10RA, HOXD4, HSF2BP, FBXO24, STMN4, DIO1, ZMYND15, RASSF5, CYP3A5, RNF213, CD22, EMCN, NPTX1, MAP6D1, CNTN2, RBP4, UGT1A6, SEPTIN12, SALL1, NNMT, HLA-C, PRMT2IP, TEKT3, PLD6, AQP2, GPR179, PAFAH2, HAO2, HMOX1, UNC5CL, MDFIC, PDZD9, MRPL36, TRAM1L1, EVI2B, HOGA1, CYP2A6, NPR3, MYH11, PLCG2, POLR3G, CNBD2, PDZK1, SEPTIN1, CCT6B, MIOX, AMER2, PIM2, MEIOB, PRM2, CCIN, VWA3B, CHST3, FOXC1, EEF1AKMT3, CYP2C9, TEX44, NEBL, RPL36AL, RYR2, ISG20, NHLH1, ANG, CR2, SH3BP2, PPP3R2, HBG2, LGI1, TRIM61, CLTRN, FUOM, LIN37, HP, IL13RA2, ATP6V1E2, ELL3, LHX1, UGT1A7, NEIL1, HLA-DOB, HBE1, HSPB3, BCO2, KCNQ2, SFTPC, ANO4, QSOX1, CLC, ADAMTS8, CYP2B6, SRPX, GPR84, UGT1A3, OOSP2, STING1, HLA-DQB1, PTPN5, CXCL12, SPTSSA, CPA3, KDM4D, RIPOR3, PRSS21, TTLL10, ADAD1, SOX4, COL1A2, CERS3, GRHL2, TBXT, PRND, FGF14, CCSER1, HDGFL1, REG3G, CYP2E1, ADAMTS15, CDHR5, ACSM2B, APBB1IP, MALT1, FLRT2, ANKRD55, OTOF, ZDHHC22, EMB, SVOP, MORC1, PIH1D2, NR0B2, CSF2, DENND2C, PLAAT5, SULT1E1, PCSK6, SLC22A6, DNAJC18, C9, NXF3, C1orf105, CCDC198, HPX, HOXC6, ADORA3, PPM1K, PON1, CATSPERG, CORO1A, SP8, RFPL1, FLT3, ZNF761, RFX2, CETN1, NCF4, CEP85L, ZPBP2, IL18R1, PIWIL1, C5, SLC2A12, LILRB5, CCDC7, USP44, CFAP107, GAPT, NIPSNAP3A, MRPL52, POLM, COX5B, ARMH4, MICAL2, TMPRSS2, CCDC110, TTN, TMEM163, SUSD3, VSIG1, APOA1, GRP, COL4A4, PLA2G12B, SMPX, MYOM1, GABRA4, HSFX1, GFI1, MCEMP1, SYNPO2L, VPREB3, TTC9B, CATSPERE, LMOD3, C11orf87, AKNA, LY86, SLC22A2, CSRP3, VCAM1, CCL27, ADAM8, SPATA46, ZNF426, MZB1, DNAI3, OLFML2A, SYNGR4, FAM120B, ZNF185, UBQLN3, HPR, LRRTM2, SLC26A7, TMCO2, MASP2, UGT1A1, EDC3, GRM5, ZFY, FHL5, BTC, PIP, SLC5A2, BCL2A1, RSPH14, CMTM5, CENPE, RBBP5, FGL2, PIK3IP1, LY75, TNRC6C, LY6H, SLC16A9, CYTH4, TRAPPC2, GOLGA6L9, SLC25A18, TATDN1, CSPG5, SCNN1G, IRAG2, LIN7A, FAM181A, GLIPR1L2, TEC, MED12, PLAC9, COX8C, CAMKV, RBM11, TRAPPC12, PCP4, SLC30A3, ACSS3, GNA15, SP110, NODAL, DMRT1, RAG2, VPS18, NEK1, TMEM71, ATF7IP2, IRF1, RHOB, KLK1, ITPRID1, AQP4, FATE1, SLC1A2, F9, OLAH, SLC35D3, AZGP1, CYP2C8, PHF7, HSD17B3, FXYD2, TMEM61, PNOC, ACSM5, ANK1, EPX, SERPINA10, CNIH1, PRODH2, STAB1, PROC, RHAG, DDC, BET1, AK4, SCIMP, STK17B, SULT2A1, H2AZ1, RMI1, RTN1, BGN, DNAJB8, GDAP1L1, CNMD, MEST, DNAJC5B, C12orf57, XRCC4, PNPLA6, CD79A, STC1, SOX30, ANOS1, TAFA1, GARIN2, RHOJ, SLITRK2, EPHA10, LIPC, HSD17B14, CD70, KCNC2, SERPINB1, AGR3, SLC27A6, PRKRIP1, ARHGAP24, ZNF540, FAM133A, SLC12A1, DEFB119, POU2AF1, FNDC11, PON3, LPAR5, OR51E2, WDR49, TNNT2, ADAM28, MIS18BP1, TBPL1, ANGPTL8, FERMT3, SLC22A8, SPI1, SERPINA5, CD302, UGT1A8, HEBP2, GATM, MAT1A, CDH2, EFCAB11, ALOX15B, PATE1, TMEM67, PPP1R36, SSX1, TMEM174, ZG16B, GC, MRC1, FGL1, DMKN, INSM2, ABHD2, CD79B, SLC26A8, VIRMA, MROH8, GAMT, ITK, TMEM217, PROZ, APOC3, METAP1, SYCP3, BTNL9, NRK, LTB, AGTR1, CLDN8, TRIM46, TIPE1, IL16, RSL24D1, SLC18B1, GTF2H3, TRIM6-TRIM34, FANCD2OS, LYZL6, PNLIPRP1, SULT1C2, GAGE12G, OPLAH, CRP, RAC2, DYNLRB2, EBF3, GPATCH8, RBM43, IFT70A, SELPLG, JCHAIN, PACRG, KBTBD3, MYL4, RLN1, TRIM55, C8orf48, NLRC3, SPATS1, TM4SF5, MST1R, PCYOX1L, BPIFA1, ANGPTL1, SPMIP6, GAL3ST1, UNC79, EAF2, DAZ1, GALNT14, EVI2A, KLKB1, RPS27, KCNAB2, ST6GAL1, ICAM3, DNAJC19, RIPOR2, ADGRG5, AJUBA, TMEM31, SOFU1, CADPS2, HOXD3, ASPA, CD3E, HPCAL4, TF, SMARCAL1, PBX4, NTSR2, GABRA1, AICDA, PTGFR, MLIP, SPINK2, HLA-DRB5, EMILIN3, SLC7A9, ITIH3, CST7, CSMD2, TIMM17A, SLC39A12, AGMAT, HORMAD2, BRDT, SOHLH2, ATP23, GPR4, ZMYND12, NDUFA2, GRB14, MYL7, ARG1, SPHKAP, CD69, MRPS24, NKX2-1, CLDN10, BMPR1B, RAB37, NIP7, ZNF100, POU3F2, IL1B, TKTL1, NSUN3, ZMYM1, DNAH5, ACTL7A, C8orf34, HIBCH, NOX5, DNASE2B, AKR1C3, JAK3, PLSCR2, ABCA10, ORM1, ACTC1, RASGRP3, NEFH, AHSG, ANKRD7, TCIRG1, CCER1, CMTM2, GLB1L, FABP1, LRRC17, C4BPA, C1QC, CACNA1I, MT3, ADGRF3, TTK, ADH4, CBX1, CYTIP, C1QA, CFAP95, MSR1, KCNJ15, TM4SF4, S100A8, MYL2, DNAH3, IPO11, BOLA3, ZNF467, RBM7, PCED1B, TRIM22, TIFA, LCA5L, HSH2D, WNK3, CNR2, APOC1, TFEC, DRC7, CA3, APOA2, C6orf118, FBXO15, CST6, GPM6B, CREG2, XIRP1, HAS2, ADAM2, KCNS1, CIITA, IQCH, ITPKB, SLC17A7, RASL10A, PKLR, CT47A11, CRIPT, PCOLCE, FAM163A, GLYAT, EMX1, MLLT11, ABAT, HBA2, MYPN, SERPINF2, IL2RB, SEC14L3, C20orf144, DNASE1L3, A4GALT, SETDB2, BANF2, UGT3A1, RHOH, BCAS4, DHDH, OGDHL, CNNM1, COLEC11, ICAM5, SERPINA9, STPG3, CCDC38, LCP1, KMT2A, ELF1, CNPY4, ACTRT2, CRB1, SAMSN1, NME5, UPP2, CD27, ERICH6, IL1RAPL2, SATB1, NEK2, AHSP, ADAM29, ANO7, TMEM52B, SPATA3, LEMD1, CD7, PCDHB13, ADCY8, H1-10, UGT1A9, LFNG, C3orf38, CYP7A1, HLA-DPA1, PDE2A, ADORA2A, SPATA17, CXCL6, RBM46, SELENOP, TFEB, BRINP3, MFAP2, STAG3, NRSN1, SLC10A4, PRKAA2, SPMIP9, CALD1, GKAP1, PTGS2, IYD, VCY, HSPA2, PLBD2, ACTL7B, FXYD7, APC2, SLIT1, KCNJ5, SPATA22, SLCO1B3, RNASE4, ATP2A3, PRDX6, SLC4A1, TIMD4, MIB1, SEMA7A, PRDX3, C9orf43, SPAG8, DKKL1, TMEM139, PLCB2, ALLC, NDUFS4, SLC3A1, ADAM11, CEND1, ST6GAL2, FOXA2, AGT, COL23A1, WDR72, NCAN, CYP17A1, ZBTB16, ADH6, FAM53B, GARIN6, CFHR1, EGR2, MYH7, TRIM6, CATSPERT, SLC10A1, DTX1, MST1, SLC27A2, ANKMY2, IDO2, GRAP, LYPLA1, CISH, CCNY, ZNF280B, ALKBH7, ALDH8A1, ELN, KLHL10, ZRSR2, ALDH6A1, STX11, ACTL9, FAM217A, POLR3B, ALAS2, AMACR, CYP4B1, ARHGEF38, CYFIP2, GPR153, AOX1, LRP2, HNRNPA1L2, SH3TC2, SOX8, POU2F2, ING2, CEP170, SOX3, ADGRF1, CDK1, TCL1B, NME4, KCNK4, ABI3, UCP2, NDUFA5, NPHS2, IQUB, HNF4A, DNAAF10, GLP2R, ATP5PF, NFATC2, SPP2, SOX1, CACNG2, ANKRD1, LOXHD1, HLA-DRA, SEMG2, BBS5, CAPSL, KHK, DPYS, RNF152, SPEM2, IGF2BP3, ARHGAP27, SLC6A3, RPH3A, BBOX1, TDRD5, TTC21A, CYSLTR1, PTPN7, HMX1, OLFM1, NAP1L3, OAZ3, NR1H4, SPTLC1, MLC1, RPL39, ODAD2, TMED8, SERPINA7, GRIN1, FMO3, CKAP2L, NBR1, CFP, RGS22, PTCH2, VAMP5, RIN3, NLRP1, TP53TG3, NEUROD6, PLEKHS1, DNPH1, NR1I3, DMGDH, GRTP1, SLC6A1, HOXA9, PRKCG, RAVER2, AQP3, DRC11, TBR1, SLC4A4, ASGR2, GABRG1, DCDC2, SORBS2, TSGA10, RPS6KA1, HOXA13, POLH, TEX26, CHDH, ATP5MG, C9orf50, BCL2L14, CLCN7, KL, SPATA19, CAMK2N2, HAPLN2, TNNI3, CHMP5, ALPK2, STPG1, FMO2, DDX43, LIG3, SPTA1, TPD52L3, CDH16, SEPTIN5, CIMIP1, ANKRD44, PPM1J, TMSB15A, CDHR3, FAM135B, NEB, SLC23A3, PIAS2, AKR1C2, SHD, MED4, NRIP3, SLC22A16, C8B, LCAT, SLC25A47, FCRL4, TDRD6, SLC51B, IMPA1, CXCL5, PHYHIP, RGS8, SLC46A3, CACNG3, GFI1B, PRSS50, PIK3CA, TNFRSF17, IGLL1, BORCS8-MEF2B, CYCS, SLC6A13, MYC, ZNF613, MROH2B, PM20D2, SLC27A5, TAT, FAM110B, PRM1, TTC29, MYOM3, DRP2, PIK3R6, DPP10, MYO1G, MRPL42, CHST6, UBE2J1, PRRX1, SPACA7, HJV, LYZL1, SDS, PCLAF, SCPEP1, MAEL, RGS13, UGT1A10, AKAP14, SPACDR, C4orf36, BICRAL, GABRR1, CPN1, PRKCB, PIK3AP1, KLHDC9, HLA-DQA2, HIPK4, MUC20, HOXC5, DNAH9, SOCS1, VASP, ZBTB32, HPS3, SLCO1B1, PTPRCAP, SLC45A3, TTLL9, HSPB2, CD180, SERPINA4, CFAP91, HECW1, SPP1, PHETA2, HBZ, PBK, IL1RAPL1, C1QB, DMRT2, ACSM1, DSG1, APH1B, GNPDA2, TBC1D10C, FUT6, SAXO1, NREP, MSH4, MAML2, RNASET2, CYP27B1, ZNF85, TNFRSF10D, SHOX2, CYP2A7, DNAAF1, CLDN11, CCND3, CCDC69, MIOS, NPPB, EIF3M, TEKT1, FXYD4, CLEC18A, MSMB, CDKL2, BOLL, ZXDB, HSDL1, CIMAP1D, PKHD1, SYK, ITGAL, SLC17A1, MEGF11, MYL3, VLDLR, ITGB3, ZCCHC12, BTK, MCTS1, AKR1B10, PWWP3B, TP63, TNNC1, EPC1, PAK5, COX7B2, INTS6, VWF, PIK3CD, ALDH1A2, TSSK6, ZNF563, FCGRT, LRAT, LECT2, ZBED2, GAGE12F, GPIHBP1, C4BPB, P2RX6, HDIP1, SPRED2, AVPR1A, UGT2B4, SLC10A2, DYRK3, DEPDC5, C12orf42, PLP1, CTSW, SAMD13, CCDC170, CAMK2A, SPAG6, OR51B5, BAALC, RASAL1, CHRDL2, TUBA3D, NPY
